Gene lists read by software from the paper's tables and supplementary files (Rummagene). Names were converted to human gene symbols, whatever the organism studied; row order is not kept.

Genes (5): CDH1, IDH1, MAP2K4, PTPRD, RAC1
Column: 12859_2015_Article_781.nxml--Gene
Caption: The switch of function mutations reported in [8] are tested. The R1**3**  Switch of function mutationsRAC1PTPRDMAP2K4CDH1IDH1

Paper: PMC4628267
